Paper: PMC4489858
Gene lists read by software from the paper's tables and supplementary files (Rummagene). Names were converted to human gene symbols, whatever the organism studied; row order is not kept.

Column: pgen.1005305.s012.xlsx-A_Merged_human_zebrafish_genes-human_gene; pgen.1005305.s012.xlsx-A_Merged_human_zebrafish_genes-hgnc_symbol
Caption: (logFC) greater than or equal to 2 and false-discovery rate (FDR) less than 0.05) (**S1 Dataset**)  Clustering and pathway enrichment analyses of Tg(fabp10a:pt-β-cat) zebrafish and human HCC.(A) Merged_human_zebrafish_genes. These 283 orthologous gene pairs were significantly dys-regulated in human HCC samples when compared to adjacent non-tumor liver samples and were used for clustering analysis. (B) GOI_summary. These 485 human and zebrafish orthologs (genes of interest, GOI) were significantly dys-regulated in the same direction in both human HCC samples and Tg(fabp10a:pt-β-cat) animals when compared to their non-tumor counterparts and were used for pathway enrichment analyses. (C) GO_ora_cond_analysis. Results of pathway enrichment analysis of GOI using Gene Ontology (GO) terms annotations. (D) KEGG_ora_analysis. Results of pathway enrichment analysis of GOI using Kyoto Encyclopedia of Genes and Genomes (KEGG) database. (E) Reactome_ora_analysis. Results of pathway enrichment analysis of GOI using Reactome database.(XLSX)  Click here for additional data file
Genes (283): AADAT, ACADL, ACKR5, ADAMTS13, ADGRG7, ADRA1A, ALKAL2, ALLC, ANGPTL6, ANK3, ANKRD55, ANLN, ANO3, ANXA3, APOF, ARK2C, ASF1B, ASPM, ATOH8, AURKA, BBOX1, BCO2, BMPER, BUB1, BUB1B, C1QTNF1, C5orf34, C7, C9, CAMK4, CAP2, CCBE1, CCNA2, CCNB1, CCNB2, CCNE1, CD5L, CDC20, CDC45, CDC6, CDCA2, CDCA8, CDH19, CDHR2, CDK1, CDKN3, CELSR3, CENPE, CENPF, CENPI, CENPK, CEP55, CETP, CFHR3, CFP, CFTR, CH25H, CHRNA4, CILP, CKAP2L, CLDN10, CLGN, CLTRN, CNDP1, COL14A1, COL15A1, COL28A1, COL2A1, COL6A6, COLEC10, COLEC11, CRHBP, CTHRC1, CTTNBP2, CXCL12, CXCL14, CYP1A1, CYP26A1, CYP39A1, CYP3A4, DBH, DCAF4L2, DCN, DEPDC1B, DLGAP5, DPT, DTL, E2F7, E2F8, ECM1, ECRG4, ECT2, EHD3, EPCAM, EPHA3, EPPK1, EPS8L3, ESCO2, ESM1, ESR1, ESRP1, ESRRG, EXO1, FAM180A, FBXO43, FCN3, FEZ1, FGFR2, FOS, FOSB, FOXF1, FOXM1, FOXN4, FREM2, GABRP, GAS1, GBA3, GGT5, GLS2, GNA14, GPC3, GPM6A, GPR158, GREM2, GRM8, GTSE1, GYS2, HAND2, HAO2, HGF, HGFAC, HHIP, HMMR, HOXA13, HPGD, HS3ST3A1, ID1, IDO2, IGF1, IGF2BP3, IGFALS, IGSF3, IL13RA2, IL33R, ISX, ITGB8, ITLN1, KCND3, KCNJ10, KCNJ16, KCNK17, KCNN2, KDM8, KIF11, KIF15, KIF18A, KIF20A, KIF23, KIF2C, KIFC1, LCAT, LHX2, LIFR, LPL, LRAT, LUM, LYVE1, MAMDC2, MARCO, MCM10, MDK, MELK, MEP1A, MFAP4, MFSD2A, MKI67, MND1, MTFR2, MXRA5, MYOM2, NALCN, NAT2, NCAM1, NCAPG, NCAPH, NDC80, NEIL3, NEK2, NGFR, NRG1, NTF3, NTRK2, NUDT10, NUF2, NUSAP1, OIT3, OLFM1, OLFML3, ORC6, PAMR1, PARPBP, PBK, PDZRN3, PDZRN4, PGM5, PLAC8, PLCXD3, PLIN1, PLP1, POLQ, PRC1, PRELP, PRIMA1, PRKAR2B, PROM1, PTGDS, PTGIS, PTGS2, PTH1R, PTPN13, PVALB, RAB25, RAD51, RAD51AP1, RELN, RETREG1, RND3, RRM2, RSPO3, SACK1D, SAMD5, SCARA5, SFRP1, SFRP5, SGO1, SHBG, SIX4, SKA1, SLAIN1, SLC16A4, SLC25A47, SLC44A5, SLC4A4, SLC5A1, SLITRK6, SMAD9, SOCS2, SPC25, SPOCK1, SPP2, SRD5A2, SRPX, ST6GAL2, STEAP4, STIL, SVEP1, SYT13, SYT9, SYTL5, TCF19, TEK, TENM1, TFPI2, THBS4, THRSP, TIMD4, TMEM100, TMEM132C, TOP2A, TPPP2, TPX2, TREH, TRIP13, TTC36, TTC39A, TTK, UBE2C, UBE2T, UROC1, VIPR1, VTCN1, ZFPM2, ZIC2

Column: pgen.1005305.s012.xlsx-B_GOI_summary-hgnc_symbol
Genes (482): AAAS, ABCA1, ABCC9, ABHD6, ACE, ACHE, ACKR3, ACTC1, ACTR3, ADA, ADGRA2, ADGRL4, AFAP1L1, AHSG, AKIRIN1, ALKBH1, ALPL, AMBP, ANGEL1, ANGPTL6, ANKLE1, ANKRD24, ANKS1A, ANXA13, AP2B1, AP2M1, APOM, ARHGAP19, ARHGEF15, ARHGEF17, ARPC5, ASAP3, ATF7, ATP6V1F, ATP6V1G1, ATP8B3, ATP9A, AXIN1, BHLHA15, BMP6, C3, CA2, CACNB4, CAMK2G, CAPN14, CARD11, CARS1, CAVIN1, CBLL1, CBR4, CBX1, CCDC149, CD82, CDADC1, CDC42SE1, CDH4, CDH5, CDK1, CDK2, CDKN1B, CEMIP, CENPF, CENPN, CENPO, CENPP, CEP192, CEP250, CFD, CFHR3, CHD1L, CHMP2A, CKAP2L, CKS2, CLDN15, CMTR1, CNGA1, CNR2, CNTNAP2, COL13A1, COL6A6, COL8A1, COLEC11, COLQ, COMMD1, COMTD1, COPS4, COX4I1, CP, CPB2, CPN1, CPNE3, CREG1, CTH, CTNNA1, CTNNB1, CTRC, CTSE, CYP39A1, DBF4, DBNL, DDR2, DEK, DENND4A, DEPDC4, DERL2, DGUOK, DHRS11, DIAPH3, DMTN, DNAJB9, DNAJC25, DNAJC3, DPEP2, DRP2, DTNBP1, DUSP28, DUSP8, DUT, DYNLL2, E2F8, EBI3, EDEM1, EDNRA, EEA1, EHD3, ELMOD3, ELOVL1, EMILIN1, EML4, EN1, ENDOU, ENPEP, EPAS1, EPS8, EPS8L3, ERCC1, ERN1, ESM1, ESR1, ETF1, FAAP24, FAM174B, FAN1, FANCA, FAT4, FBLN2, FBLN5, FBLN7, FCHO1, FEN1, FGA, FGB, FGF13, FGG, FKBP2, FLT1, FNIP2, FOXP4, FURIN, GAL3ST4, GAS6, GATD1, GBA2, GC, GCK, GDA, GDAP1, GFRA3, GGT5, GINS2, GLT8D2, GNA12, GNAI2, GNB1, GPT2, GPX3, GRB7, GRM8, GYS1, HABP2, HAGH, HAPLN1, HAUS5, HAUS8, HCN2, HDAC5, HECTD2, HERPUD1, HEXB, HHIP, HHIPL2, HNRNPUL2, HOMEZ, HOOK1, HOOK2, HPS4, HRAS, HSCB, HSD17B12, HSPB7, IFITM5, IGF1, IGFALS, IKBKE, IL17REL, ILDR1, INHBC, IQSEC1, IRF7, IRS2, ISLR2, ISOC2, ITGA6, JAG2, JAM2, KCNIP1, KCTD12, KDM3B, KDR, KIAA1549, KIF15, KIF20A, KIF26A, KIF2A, KIF2C, KLB, KLHDC8A, KLHL2, LAMTOR2, LEF1, LIG1, LIMCH1, LIMK2, LNX1, LRFN4, LRP4, LRRC1, LRRC4, LTV1, LZIC, LZTS2, MAML2, MAP1S, MAPT, MBOAT2, MBTD1, MCM3, MCM6, MCM7, MFSD2A, MGME1, MIIP, MKI67, MMAA, MOV10, MPI, MRTFB, MSH2, MSH6, MTHFD2, MTTP, MTUS1, MYO18B, NAV3, NBN, NCAPG2, NDRG1, NET1, NF2, NHERF2, NHSL1, NID1, NIPA2, NKD1, NOAZFP, NPEPPS, NPRL2, NR2F1, NUP205, OCIAD2, OIT3, OSBP, OSBPL3, PAIP2B, PAK1, PALM, PCNA, PCYOX1, PDE2A, PDIA5, PDZD2, PEAK1, PEX13, PGM5, PHF21A, PICALM, PIK3CB, PIK3CD, PIP4K2C, PIP5K1B, PISD, PKP2, PLA2G12A, PLB1, PLCH1, PLEKHG7, PLXNA3, PMP2, PNPLA1, POLA1, POLD1, POLE, POT1, PPDPF, PPM1K, PPP2R5A, PRC1, PRDX4, PRIM1, PRIM2, PROC, PRRG3, PRTFDC1, PSAT1, PTBP3, PTGDS, PTP4A2, PTPRB, PTPRF, PYROXD2, QSOX1, RABEP1, RAD1, RADX, RAPGEFL1, RASIP1, RAVER2, RBMS3, RCN3, RELN, REM1, RERG, RFC2, RFC4, RHBDD1, ROBO1, ROR2, RPA1, RPA2, RPA3, RPL14, RPS27L, RPS3A, RRBP1, RSPO1, RSPO3, RTEL1, RTN4R, SACS, SAR1B, SARAF, SATB1, SCAMP4, SCML4, SDK1, SEC63, SEL1L, SELENOS, SEMA4A, SEMA6A, SEPHS1, SERPINF2, SGSM1, SH2D2A, SHPK, SHROOM1, SI, SIK1, SINHCAF, SLC12A4, SLC17A9, SLC1A5, SLC26A6, SLC29A2, SLC31A1, SLC39A14, SLC6A16, SLC6A19, SLC6A9, SMARCD2, SMC1A, SMDT1, SNX11, SOD1, SON, SP5, SP7, SPC25, SPCS3, SPECC1, SPOCK2, SPSB2, SPTAN1, SPTBN2, SQSTM1, SRD5A2, SRF, SRI, SRP54, SRPRA, STARD5, SWAP70, SYVN1, TAC1, TAL1, TAPT1, TARS1, TBX2, TBX4, TCF3, TEK, TENT5C, TERT, TES, TK1, TM4SF19, TMED10, TMEM108, TMEM163, TMEM254, TMEM63A, TMEM87B, TMEM98, TNR, TOP3A, TP53BP1, TRIP11, TTC36, TTK, TUB, TUBGCP2, TUBGCP5, TUBGCP6, TXNDC11, UACA, UBE2T, UFL1, UFM1, UFSP2, UNC5C, UPP1, USF2, USO1, USP38, USP45, USPL1, VAC14, VEZF1, VMP1, VPS26A, VPS37A, WASHC5, WDR90, WDR91, WFIKKN2, WIF1, WNT7A, XBP1, XKR9, XRCC5, YEATS2, YWHAB, ZDHHC5, ZFYVE26, ZHX3, ZNF143, ZNF23, ZNF585A, ZNF618, ZNF668, ZNRF3, ZSWIM5
